Gene lists read by software from the paper's tables and supplementary files (Rummagene). Names were converted to human gene symbols, whatever the organism studied; row order is not kept.

Genes (7): GCG, GLP1R, CCK, G6PC1, PRL, NMB, GABRA5
Column: mmc1.xls-Table_2-Table2_Primer_sequences_used_for_real-time_PCR_analysis

Genes (11): TAT, F2, GABRB1, CCK, FGA, TRH, FGB, KNG1, GABRD, FGG, GCG
Column: mmc1.xls-Table_3-Table3_Information_on_key_genes_between_HRFI_and_LRFI_groups

Paper: PMC10823070
